Paper: PMC6458921
Source: Rummagene, which extracts columns of genes from supplementary tables. Genes are given as human symbols even where the study used another organism, and not in the table's order.

Column: BMRI2019-2725192.nxml--Name
Caption: hub genes, which showed a strong association with other node proteins, as depicted in **Table 4**  Top 5 hub genes in PPI network and their related DEMs (node degree: the number of edges incident to the node; related miRNAs: miRNAs that target the gene)EGFRKITCCND2KLF4CXCL12
Genes (5): KIT, CXCL12, CCND2, EGFR, KLF4
